Paper: PMC8353921 (part 1 of 2)
Gene lists read by software from the paper's tables and supplementary files (Rummagene). Names were converted to human gene symbols, whatever the organism studied; row order is not kept.

Column: CAS-112-3349-s002.xlsx-Table_S3-Supplementary_Table_S3_Gene_list_for_GO_analysis_comparing_active_genes_in_three_EBGC_cell_lines_to_GES1
Caption: was normalized to that of GAPDH. The primer sequences are presented in the Table **S1**  Table S1‐S6  Click here for additional data file
Genes (740): ALDH1A3, DEAF1, SLC27A1, MRTO4, SLC29A2, DYNC1H1, CCNL1, SPTBN1, XPC, CHD6, AGR2, TNFRSF10A, CEBPZ, RASGRP4, HTR2B, SRSF2, INTS8, KAZN, NUDT15, DDX3X, PGAM2, PTMA, RPF1, HNRNPA3, GANAB, ABI1, DNAJC16, ARPC5, ZBTB32, GPR68, FAM177A1, CDK13, CYB5B, TSPEAR, CALM1, PPP2R3C, CCAR1, TBCK, NSD2, WIPI1, PALLD, DYNC1LI2, DNHD1, LANCL2, FBXL15, FOXD2, GOLGB1, VCL, NHERF1, LIMD1, ZNF710, CTSC, MAP3K14, CCDC175, PPP1R35, SLC49A3, TAX1BP1, MYH10, ZNF664, NME7, LY6K, SUMF2, HP1BP3, AKAP13, TNRC6C, GLIS2, LHX4, PIGH, USP7, NID2, NCSTN, THOC2, RNF32, AKTIP, RECQL4, PRR3, ROGDI, SNTB1, RBP5, PTP4A1, SEMA4D, UBR5, LRRC37A, STAG3, ZNF7, SP3, CCDC66, CCDC77, APP, DENND11, REV3L, ATP5ME, GCC2, IGFBP2, TRAPPC14, CA14, DCAF10, SMG1, PEX26, RECQL, SLC38A1, KDM4C, PALS1, TONSL, CTNNB1, SMIM19, ITGA9, SLC3A1, PIK3IP1, CYB5D1, MARCKSL1, EVPL, SPSB2, PPP2R5C, ZNHIT1, CARHSP1, EPCAM, HMGB1, CLDN2, LNP1, FAM151A, ATP5IF1, NFRKB, BCL2L12, CDV3, PPP2R1B, FLNB, TBCB, HCFC1, CMTM6, TFRC, LRPPRC, RBL2, TEX2, RRM2, EIF4ENIF1, MEST, UGP2, SLC16A8, TMPRSS4, UTP18, SLC60A1, TTC19, DNAJB7, COX20, SPATA31H1, FZD4, DVL1, ACTN4, NCOR1, YWHAG, FLRT1, ZBTB45, FAT1, HNRNPU, FAM13A, CMTM8, PCGF1, SRPK1, DMTF1, NFE2L2, KHSRP, ARF6, ZHX3, EIF2S1, CCDC78, FUT8, USP3, MED29, CDKL1, ABCC3, TAF9, H1-0, CDHR2, DDX5, NFAT5, ZNF711, PARP1, ZNF219, ENTPD1, RAB26, FYRD1, HNRNPF, MNS1, MLLT10, BRD2, ITGB1, HNRNPR, KRT8, HNRNPA0, NRAP, PPP3R1, RAB1A, LGALS3, ANAPC11, RBPMS, PCBP1, DAZAP2, SLC18A2, RAB6A, DDT, COPA, CLCC1, SEMA6A, C15orf62, TOM1L1, MYO10, MAPK1IP1L, CDC42BPB, CGGBP1, HSDL2, ALDH3A1, RNF169, DSP, AXIN2, WDR54, MRPS25, XPO5, MCFD2, MATCAP2, PLEKHG4, F10, LAMP1, PYCR1, GRIN1, STPG3, DDX21, DCBLD1, PP2D1, PCYOX1, SH3BP5, SDR39U1, ZC3H13, FAN1, GTF3C2, SETD1A, SIN3A, NEMF, EMC9, ELOVL6, PTPN6, APLP2, TOMM70, CLTC, SH2B3, PAX6, PAN2, SPDYE5, MET, DENND2B, CEP290, TSEN54, LAD1, MLEC, TGS1, CAMK2N2, KLHL27, XRCC3, BAZ1B, ATP1A1, CAPN1, TPT1, MYH11, CHN2, TK1, AMIGO3, SPSB3, FAM227B, FXR1, PAX8, PAPLN, PSIP1, DENND4C, ZFP36L2, CAPN2, INHBE, EIF5, CCDC142, SEC22C, ALDH16A1, MCMDC2, EML4, ERP44, SEPTIN8, MACROD1, ACVR2A, TRMT10B, ATG7, COQ6, RTF2, ORC4, CCNYL1, FAAP100, GDE1, RDH11, MAP4K4, RAD21, KATNAL2, MATN1, APOBEC2, ACOT2, THADA, AIMP1, TIGD6, RAPGEF3, SNRNP200, BRK1, PHIP, TMED4, TOP2A, KRT19, KCNIP2, NAA50, SUPT16H, THRAP3, ST14, PPM1G, MAML3, ZFYVE16, ABHD2, CXCL5, TSACC, GCFC2, ST6GALNAC1, PKD1, PAXIP1, WDR43, PGD, RELL1, HUWE1, CGREF1, GNPTAB, CCT6A, CHMP4B, WDR24, PRCD, NOXO1, ASIC3, VPS35L, PLEKHH1, MED31, APBA3, CCND1, TM9SF3, TMEM80, JUNB, EMILIN1, TMED10, BSN, ASB14, EML5, USP34, ZNF721, PARP9, PDCD4, DCAF13, CP, HDAC7, MYRF, DHRS4, GALNT11, SLC38A10, ELOB, BACE2, HPCA, MARVELD3, PPAT, MATR3, STT3B, SLFNL1, PSMA3, PRPF40B, SFN, RAB10, SPINT2, MKI67, RETSAT, TGOLN2, TSSK4, IMMT, TMEM253, CDIP1, MMP14, RAB5C, FZD6, CES2, INF2, UCHL5, NUTM2G, OPA3, MARCHF1, CEP170B, IER3, CDC25B, DNAJC17, TZMP1, GRK2, DARS2, MRPL57, ADCY7, PLOD3, SIM2, CHRNA3, SMARCC1, CD46, ANKH, ATP2A2, ACAP1, LYZ, SPINT1, GOLGA4, RHEB, RRBP1, LIG1, HOXA11, PVRIG, S100A6, BAIAP2L2, RIOX2, DDX23, CAPRIN1, NEMP2, FIRRM, SKA2, UBA2, ADGRF3, ERI2, MTX1, MST1, GPM6B, RBIS, CCAR2, PDIA4, CCDC183, LYPD1, AP2B1, SUV39H2, RMDN1, PBLD, SOX4, SMC1A, YWHAZ, BRD7, NHSL3, CD44, CEMIP, DHFR, JAG1, FAM120AOS, MRPS18C, DNAJB1, POLR1B, SEC14L2, TOP1, FKBP9, SCARB2, VAMP1, REPIN1, FZD5, SMC4, TJP2, UTY, KBTBD3, MRPS22, NDRG4, SYNE2, NCAPG, FANCL, ZRANB2, SETDB1, RCC2, TMEM190, KIF1B, DDX31, KAZALD1, ZNF764, ATF5, MSMP, NET1, DNMT1, DDX46, YAP1, XPO1, ZNF324, LSR, AGK, DBF4, GLG1, UBE2N, MED11, NR2C2, ATL1, RNPEP, PTBP3, RYR3, MAPRE3, LENG8, TTC3, ARF3, BAZ1A, PINK1, SOX15, PLEKHA7, SLC5A6, PPIE, TTYH3, ATP5PF, FUS, KCNIP4, TNNI1, INCA1, RBM25, EIF4G2, TMED2, GNPNAT1, SPR, PPP2R1A, MAPK15, SLC11A1, TNRC6B, ARL6IP6, SRRM2, TOMM20L, IPO5, TBC1D17, PRPF8, PREPL, GRIP2, DAG1, HSPH1, ACP2, CD164, CCDC59, DUSP16, SCD, PLXNB2, ADGRL1, DENND1C, DNM1L, STK17A, NFE2L3, NNAT, DXO, MAFK, BTG3, FXYD5, SDC1, TOP2B, SYCP3, PTP4A2, MXRA8, LNX1, ATRAID, KIF22, SP5, SLC39A4, TTC7A, SNRPA, CPSF1, FLG, LARP1, GNG3, TRIP11, SPTB, CYB5R2, ASAP2, RSRC2, GAB2, MRPL43, PRPF38B, SIAH1, POLR2I, FMNL1, TSSK3, TRIM44, CAST, RDH13, B4GALT1, PHB1, MAP3K13, SF3B1, AZIN1, PRKAR1A, NAP1L4, PPID, NOM1, SERPINF1, KLHDC2, PSMD6, SRMS, EPHX1, VPS4A, PAPOLA, ASCC1, ACAD11, EVL, ACSM3, MZF1, PTPRF, SMARCA5, ZCCHC3, NNT, SLC30A1, CBX3, MTF1, CHD4, RNF220, FUT4, MORC4, ICAM3, POLR2A, GP1BA, ZNF142, ITGA7, COX11, DAGLB, PRKDC, ELMOD3, SPDYE1, HSPA12B, FMNL2, CD27, LTBP2, DCLRE1C, HNRNPM, SLTM, RNF213, EIF4H, YWHAQ, EZH2, MROH8, ZNF446, ZNF146, MYO19, NCBP1, KREMEN2, PABPC4, GLMP, CANX, PAGR1, FXR2, SERPINB1, PDS5A, NARS1, HECTD1, MPDU1, KMT2A, SEPTIN11, CRBN, PUS10, DEK, SUPT5H, MAZ, MIER1, PPP1R16A, ELP5, SCAP, CMPK1, MSH6, BCLAF1, GIGYF1, TPPP, IFT172, VAPA, USP45, C10orf95, RBM5, MPHOSPH8, BMP2K, CIDEB, ZC3H12B, SHARPIN, LRATD2, SUPT6H, ANLN, ACTR2, BRI3, TNIK, USP16, EPHB4, KIF5B, CLUL1, ARGLU1, LRRFIP1, LBX2, EPB41L2, THOC6, CD68, TMEM59, MASTL, RHOQ, PNRC2, PGM3, GLTPD2, CCNF, FARP1, PLEC, GET4, PRRT2, CSNK1A1, ZBTB17, ZNF45, AUP1, AHR, NCOR2, LAMB1, ZNF517, GPT, TMED5, HIRIP3, PPP4R3A, CNOT11, CFB, CHD3, ATP6V1C2, SLC26A1, ITGA6, POLR3F, PHC3, UGGT1, EIF2B4, EMG1, TMEM123, ABCA2, DHX38, MRPS34, LRIG1, GPI, VRK2, SLC25A32, TNRC18, EPHB2, TSPAN18, SNRPD3, GMDS, NADK2, OSGIN2, ACOT13, ALOX12, MYO5B

Column: CAS-112-3349-s002.xlsx-Table_S3-Unnamed_1
Caption: was normalized to that of GAPDH. The primer sequences are presented in the Table **S1**  Table S1‐S6  Click here for additional data file
Genes (682): ACTN4, KBTBD3, BAZ1B, TOP1, PCBP1, GTF3C2, KIF5B, MORC4, OSGEPL1, FIRRM, CEP290, ZNF710, FBXL15, LYPD1, TONSL, TPM4, FUCA2, CCDC66, PPP1R12A, PRPF8, PSME3, TMED4, MTX1, GNPNAT1, PALLD, NCAPG, RAPGEF3, UTY, PPP2R5C, DDX24, TZMP1, SKA2, ARPC5, DDX31, ITGA9, PPP4R3A, TEX10, RNF123, ST6GALNAC1, PCYOX1, NFE2L1, EIF3K, ANKH, TBCK, KDM4C, CD46, INTS8, SEC22C, BRD2, PPFIA3, DAZAP2, EPHB4, CANX, EIF4G2, PKD1, UBE2E1, MYO19, FUT8, SRMS, GLIS2, IGFBP2, TCF7L2, DUSP16, UPF1, MZF1, MAFK, GCC2, SHARPIN, GPRC5D, APBA3, PRRC2A, TMEM138, MROH8, NAA20, POLR3F, TOMM20L, HTR2B, TMED10, PPID, NCBP1, ZNF142, ACOT13, DNAJB1, MED31, PRRT2, HMGB1, SF1, MYO10, SP3, LRATD2, ZBTB32, ASB14, CDC42BPB, LAMB1, TMPRSS4, CIDEB, GPM6B, TMEM80, VAPA, TOP2B, EIF5, TOP2A, CES2, ZFYVE16, CTSC, PDCD6IP, CRBN, WDR54, EIF2S1, GNL3, CA14, IMMT, ZNF517, ANXA9, NAA50, SLC3A1, RAB5C, RBM25, MARCKSL1, SDC1, KRT8, ABCC3, ALCAM, DHX38, C10orf95, MAP3K14, MIER1, SNX5, PSMD6, SPTBN1, AADAT, GP1BA, S100A6, MAML3, CAPN1, USP45, PRPF40B, SLC25A32, RAB10, SLC16A8, ACTR2, SLTM, ERBB2, DNAJB7, NIPBL, SDR39U1, MAP4K4, UQCC6, B4GALT1, GLTPD2, SPATA31H1, APLP2, GPT, P4HTM, CHN2, POLR1B, FAM177A1, UBN1, MCFD2, MARCHF1, SEPTIN8, MPHOSPH8, CDK13, CHMP4B, SH2B3, LAD1, ZYX, HEPHL1, PVRIG, FANCC, CDK6, ZC3H13, TMED5, MTMR2, MAZ, KAZN, PPP2R1B, TIGD6, HP1BP3, PTP4A1, GNG3, OSGIN2, CHMP4A, KRT19, NCOR1, CDC25B, PPP2R1A, REPIN1, TSPAN18, FLG, CD164, SPTB, TSPEAR, RBIS, AXIN2, INHBE, ARL6IP6, CD44, TMBIM6, CMPK1, AHR, MKI67, CLDN2, NARS1, OPA3, UBA2, PDIA4, MYO1C, MSMP, FAN1, SRPK1, RNF6, GCN1, TNRC6C, CXCL5, ROGDI, IFT74, APP, MAP3K13, ELMOD3, SPDYE1, TTYH3, NET1, CYB5D1, DENND2B, CBX3, ZSWIM7, TJP2, ARHGEF18, EPHX1, GDE1, CD68, LANCL2, TMEM50B, CCAR1, SYCP3, ACAP1, PHIP, HNRNPM, PABPC4, SYNE2, TRMT10B, FAT1, ZNF146, XRCC3, LGALS3, APMAP, CCT8, SPSB2, CALU, FXR1, CAPRIN1, RCN1, ADGRF3, DEAF1, MST1, TSSK4, KCNIP4, ZNF711, PINK1, FMNL1, ATP5ME, RBM4, DBF4, PPIE, CDIP1, GSTP1, RHOA, NNAT, SMC1A, PGCKA1, DNMT1, PLOD3, JUNB, HSPA12B, PIK3IP1, VAMP1, CAPNS1, XPO1, ALDH3B1, PLOD1, RETSAT, EIF4ENIF1, PILRB, PPP3R1, LASP1, CMTM8, PABPC1, MNS1, SMARCA5, MRPS18C, TPPP, FZD6, CADM4, ATRAID, GMDS, PBLD, PTTG1IP, NFE2L3, SUPT16H, POLR2A, PARP9, ATP5PF, RBL2, TNRC6B, PDS5A, FZD4, AIMP1, ALDH1A3, PNISR, MDK, ZCCHC3, RAB1A, CCDC77, AGR2, MATR3, ALDH6A1, USP7, RSRC2, ZRANB1, FLNB, RNPEP, KAZALD1, PAXIP1, C2, PLK1, PLEKHH1, PDIA3, ATF5, SUPT6H, GRK2, GMPR2, NME7, ZNF814, PPP1R16A, SEPTIN9, NFRKB, SIN3A, DDT, TNNI1, NUCB1, STAG3, CYB5R2, ZNF664, PDCD4, ZNF721, NPEPPS, RIC8A, PAPOLA, ALG12, SPCS3, TNFRSF10A, SNTB1, GRIN1, NEMF, EPCAM, NDRG4, CCND1, PXDC1, UBR5, DCBLD1, RDH13, TBC1D8, SLC38A1, PALS1, CKAP4, WDR73, PITRM1, MCL1, SLC30A1, AKT1, MRPS22, MET, SLC9A3, BRI3, CTR9, MED29, XPC, SIM2, MED11, DYNC1I2, SPATS2L, DNAJC17, P4HB, NCSTN, LNP1, CNOT11, HSDL2, PRRC2C, PHC3, RECQL, SRSF9, LY6K, RCC2, TMEM123, RRBP1, SDF4, FAAP100, F10, MATCAP2, TFRC, VPS35L, ASCC1, CD37, IER3, ATP6V1C2, CERK, ATG7, HECTD1, DDOST, DHRS4, CTSH, HYOU1, KREMEN2, S100A16, TNIK, GPI, TMEM190, ACP2, BRD9, MARVELD3, ITGA6, AHNAK, CP, EIF3E, ZNF45, C11orf71, BAZ1A, EFTUD2, TNRC18, CHD3, NCKAP1, UQCRC1, PTBP3, KHSRP, SP5, CGREF1, DAG1, SNRPD3, CTSD, RAD21, GNPTAB, FAM120AOS, HSP90AA1, SIGLEC10, PIGH, DENND1C, JAG1, TGS1, HSPH1, CHD6, NAPA, SUPT5H, KTN1, MSN, POLR2I, USP3, FNDC8, DARS2, GCFC2, PSMA3, LRP5, FKBP3, SPINT1, ZBTB45, DHFR, NNT, CALM1, CHPF, ST14, AGK, THOC2, AZIN1, RNF169, TNPO1, FUT4, LSR, PLEC, LIG1, SUV39H2, ALDH3A1, PTPRF, CTNNB1, LRPPRC, CCDC59, EVPL, BTG3, IL17RB, AKAP13, PDXK, DYNC1LI2, TAF9, EIF3H, EIF4H, GANAB, YAP1, DNHD1, MATN1, CEP170B, GLG1, UBE2N, NAP1L4, SMIM19, BAIAP2L2, PLXNB2, CGGBP1, NOXO1, LAMC1, NDUFS6, RRM2, THRAP3, EPS8L2, DDX21, PRKAR1A, ARF6, DROSHA, RBP5, ITGB1, ICAM3, MAPRE1, EPHB2, PAX6, TSEN54, EML5, TSACC, CDHR2, RPN2, ITGA7, HNRNPU, SLC29A2, SS18L1, CAPN2, MAPK15, NADK2, RPF1, IFT172, PP2D1, S100A11, FAM120A, HCFC1, ANAPC13, MXRA8, PAX8, GOLGA4, MDH1, DCAF10, LAMP1, EVL, HNRNPR, LRRFIP1, WDR24, PRKDC, FMNL2, HNRNPF, CYC1, PUF60, PPAT, TGOLN2, FLII, SNW1, PDE8B, AP2B1, ELP5, CEMIP, GAB2, FYRD1, EPB41L2, SUMF2, HPCA, SLC26A1, SCARB2, FAM151A, MRPS25, TAX1BP1, SF3B1, LNX1, MYO5B, CHRNA3, HDAC7, CD27, STK24, RASGRP4, TRIM44, CLVS1, BACE2, ACSM3, DYNC1H1, ATP5F1A, EZR, DNAJC16, NID2, CAMK2N2, PREPL, C3orf18, TTC3, YWHAZ, ZNF224, NCOA4, ERI2, HLCS, RECQL4, UGP2, ATP2A2, GOLGB1, DCAF13, NRAP, LRPAP1, SPR, ACTN1, DDX46, BCLAF1, SH3BP5, FXYD5, GPR68, PPP2R3C, GOLPH3, SLC5A6, ZNF446, BSG, CCDC175, ATL1, DSP, YWHAG, TMEM253, RELL1, NFATC3, PTPN6, FOXD2, TMED2, TLDC2, SLC39A4, IPO7, INCA1, DDX23, KRR1, H1-0, CSNK1A1, MMP14, ZNF324, TADA3, DNM1L, ZRANB2, STT3B, TBCB, C19orf33, PLEKHA7, LTBP2, PAIP1, PGAM2, PSIP1, TARS1, FKBP9, TRIP11, USP34, SPINT2, LYZ, WIPI1, PAGR1, CCNL1, CD81, PYGB, COPA, MRPL43, HOXA11, CPSF1, CCDC78, NCOR2, LPCAT3, SMARCC1, UCHL5, HUWE1, DENND4C, TEX2, USP16, ATN1, MASTL, GLIPR1, SEPTIN11, FZD5, SERPINB1, DCLRE1C, PUS10

Column: CAS-112-3349-s002.xlsx-Table_S3-Unnamed_2
Caption: was normalized to that of GAPDH. The primer sequences are presented in the Table **S1**  Table S1‐S6  Click here for additional data file
Genes (653): SMARCC1, IER3, DDX54, VPS4A, TJP2, VDAC2, EIF4G2, USP3, GCFC2, ZNF132, TNFRSF10A, BRK1, LRRC24, SMIM19, HSPA9, TKT, HSF1, CTSD, ITPRIPL2, CEMIP, KMT2A, LRRC14, SPR, CLCC1, EPCAM, SRSF9, RAB11FIP3, CAPN1, SEC63, POLR3F, PRKDC, KAZN, HYOU1, NCKAP1, EPHB2, STK24, PIK3IP1, GLS2, SPSB3, ARF6, TRIM44, SLC38A1, CARHSP1, C19orf53, LNP1, RCC2, ATP2A2, RAB11B, VPS35L, TEX2, ACSM3, RRM1, RBM5, BBOF1, EIF5, CCT6A, AGR2, BACE2, SRPK1, THOC2, MATN1, MAFK, PLK1, CAST, CYB561A3, UBAC2, PPP3R1, AKTIP, ZNF324, ANKH, DYNC1LI2, RAD23B, LRRFIP1, NAA50, DDOST, PPP1R16A, DUSP16, MARCHF1, HUWE1, TMEM138, MED29, TM9SF3, DDX3X, DSP, PSMB7, RASEF, BAZ1A, GCC2, CALM1, CD46, TPR, NACC1, CFAP126, IMMT, ACTR1A, B4GALT1, RSRC2, SH3BP5, FYRD1, LRRC37A, GJD3, SMC4, CKAP5, ANGPTL6, ZC3H12B, MDH1, ZCCHC3, GANAB, USP24, ANAPC11, CDC42BPB, ADGRF3, LENG8, FDFT1, GRIP2, ZNHIT2, STT3B, TOP1, EIF3H, CSKMT, NME7, GAB2, FOXD2, TMEM123, ALDH3A1, FBXL15, UCHL5, RAB10, PTMA, FAAP100, MSMP, SMARCA5, CABLES1, APBA3, SACK1H, GPR68, DNAJA1, KLHL27, DYNC1H1, PARP9, APP, ZRANB2, EPB41L2, FGF2, RAB1A, NRAP, PYCR1, NCSTN, SEPTIN8, HSPA12B, XPO1, THOC6, SLC3A1, NFE2L3, ZNF7, PCGF1, FAM177A1, H1-0, SUPT5H, EVL, ACTL6A, FAM120AOS, NUCLEOLIN, FIRRM, FXR1, BRI3, SLC16A8, CHRNA3, NNT, AVIL, MORC4, GOLPH3, ANXA9, NADK2, LAMP1, PVRIG, NUTM2G, ZSCAN32, CTTN, CMPK1, TPPP, TMEM190, SEPTIN11, FUT8, ASCC1, RELL1, PDS5A, SPTBN1, GPT, APLP2, MDN1, TUSC1, RAB6B, RPF1, MAML3, EVPL, TLDC2, SPAG7, CCNYL1, MZF1, DNMT1, GPRC5D, DCAF13, XPO5, ARF3, ARGLU1, SLC18A2, BSN, PABPC4, ZNF45, FZD6, ERI2, TOP2B, ICAM3, MAP3K13, PPFIA3, AADAT, TIGD6, CHD3, MYBBP1A, TOP2A, BAIAP2L2, COX20, UBR5, NFAT5, TMED2, CCDC77, SH3GL1, MRPS25, MARVELD3, BAZ1B, SNTB1, LIG1, DENND2B, PUF60, CPSF1, ZNF664, ZNF517, ST6GALNAC1, GNPNAT1, SLF2, TMED10, FLG, ZBTB12, ARPC5, FMNL2, SIGLEC10, MTX1, RECQL, TAP1, TTYH3, DDX1, ACAP1, COQ6, ITGA6, MATCAP2, GIGYF1, CGREF1, YWHAZ, PPP2R1A, MLEC, PPP4R3A, CD37, CCDC66, DEAF1, PSME3, PSMD6, MCM3AP, SEC22C, CD44, ZBTB32, CTSB, SRMS, THAP12, CES2, CHEK1, AZIN1, BAZ2B, NOXO1, RDH13, TAX1BP1, TBC1D8, REPIN1, SLC29A2, DDX31, INO80E, AKAP13, ZBED4, CAMK2N2, OSGIN2, MCM4, SPATS2L, ENAH, PRRT2, MIER1, LYPD1, E2F5, CFDP1, HIP1R, ZNF710, MLLT10, TRMT10B, FZD5, CXCL5, CD27, SLC39A4, RMC1, UBC, SCRIB, FAM120A, PSIP1, MAPK15, ANP32E, FKBP9, HNRNPM, BRD4, STAG1, CP, ZNF446, CCT8, LRPAP1, CBX3, SARM1, NQO1, MED31, USP7, SYNE2, ITGA7, CRYZ, MXRA8, SCD, CMTM8, MED11, KREMEN2, SUPT6H, PCYOX1, HSDL2, LNX1, SLC25A22, WDR24, KDM4C, ACSBG2, IARS2, CAPRIN1, MST1, PRPF8, RNF123, SERPINB1, PLEKHG4, TMPRSS4, TFRC, NFRKB, NFE2L2, ST14, RNPEP, RASGRP4, PELI3, CIDEB, MSH6, DAG1, ELOVL6, MRPS18C, UGP2, CTSC, BLTP3A, HLA-C, GPI, CEP170B, ZNF142, TNNI1, EML4, FLNB, EIF2S1, MYO5B, VAPA, APC2, WDR54, PHF10, UTY, PPAT, FUCA2, SPINT2, WAC, GRIN1, SYCP3, PIH1D2, ABR, NID2, TSPEAR, NARS1, EML5, CHORDC1, PRRT3, ENTPD1, CALM3, PDCD6IP, FUT4, AMIGO3, OSGEPL1, VPS9D1, SNRPD3, FAM151A, MNS1, DENND1C, CS, SS18L1, PREPL, RBL2, DNAJC16, SPINT1, LRR1, GDE1, REV3L, GNPTAB, LBX2, ATG7, CHN2, LRPPRC, LAD1, CTNNB1, C3orf18, RETSAT, GMDS, USP16, NAPA, GOLGA4, PUS10, DCAF10, TSACC, ARHGEF18, WIPI1, AARS1, ORC4, IPO7, NR2C2, PTPN6, SKA2, PAX8, TMEM253, HECTD1, ELMOD3, TZMP1, MAZ, SLC30A1, ZBTB45, FOXH1, PRPF38B, HNRNPU, UBA2, PRKAR1A, LYZ, PPIE, DENND4C, PTP4A1, PHIP, PIGH, LRATD2, ZNF721, DHX15, IFT172, SMC1A, EPHB4, TNRC6B, ERP44, SUMF2, HNRNPA3, SLC25A32, MET, PLOD3, RAD21, MROH8, SPATA31H1, RPL8, RPN1, TMEM44, RBIS, EIF3E, DHX38, ALDH3B1, RBP5, FAT1, NCOR2, LAMB1, MTMR2, DBF4, SLC7A5, RECQL4, LSR, GCN1, COX4I1, ZNF711, RCN1, TGOLN2, KAZALD1, C10orf95, CLVS1, RHOA, TONSL, SF3B1, CNOT11, PLEKHA7, NEMF, CEPT1, SF1, ACTR2, BANF1, FANCL, ITGB1, PDE7A, RNF169, PSMA3, DDT, SLC9A3, MYO1C, BTG3, RIOX2, ALDH1A3, RBM4, PBLD, P4HTM, DHRS4, GLG1, FAM13A, DNAJB7, ROGDI, HCFC1, MYO10, SP3, GTF3C2, KIF1B, ATP5PF, CCNL1, SDF4, TNRC6C, C15orf62, PPP2R3C, HNRNPR, CAPN2, PPP2R1B, TSSK4, U2SURP, DKC1, INHBE, CARD14, CCDC18, SCARB2, HEPHL1, LTV1, SH2B3, PAXIP1, HTR2B, PAGR1, TOMM20L, DNAJB1, CLDN2, FAN1, NFATC3, CRBN, CHD6, TTC3, ASB14, RPL7, BRD2, YWHAG, SLC26A1, IPO5, CGGBP1, EPHX1, HPCA, KHSRP, MPC2, SLC5A6, RAB6A, DNM1L, DAZAP2, DDX23, UQCC3, TNIK, NEIL2, DCLRE1C, MARCKSL1, ABCC3, SUPT16H, CDIP1, MDK, GGACT, PTBP3, POLR2A, EI24, PSME2, FZD4, PHC3, ELP5, UBE2D3, IGFBP2, RAD1, FASN, GLTPD2, JUNB, MAP4K4, BCLAF1, VAMP1, COLGALT1, PSMB10, AXIN2, PKD1, TSPAN18, SDC1, PLEC, PINK1, FAM227B, ACOT13, ZC3H13, CYC1, ZNF146, PCBP1, TSEN54, NCOR1, MRPL43, TEX10, KLHL17, CCND1, PEBP1, NCAPG, HDAC7, ACOT2, PNRC2, LGALS3, RAPGEF3, LRP5, BOP1, GNL3, TBCK, RFC4, CCAR1, COPA, MAP3K14, DDX46, EIF4B, PPID, ABHD8, TARS1, RNF220, SLTM, TNS2, MCFD2, CYB5R2, SP5, AP1G2, STAG3, MRTO4, ABI1, FMNL1

Column: CAS-112-3349-s002.xlsx-Table_S4-Supplementary_Table_S4_Gene_list_for_GO_analysis_comparing_active_genes_in_three_EBGC_cell_lines_to_MKN7
Caption: was normalized to that of GAPDH. The primer sequences are presented in the Table **S1**  Table S1‐S6  Click here for additional data file
Genes (942): ZP3, TLE2, LIPH, CCNE2, CAMK2D, KLHL9, AP4E1, MFHAS1, MAGEA12, TRIM47, PHACTR2, KITLG, PLOD3, STK17B, PHETA1, AGPAT5, BHLHE40, EML5, LMTK2, PRR7, ARL4A, SLC9A2, NDRG2, TST, LCOR, ZBTB24, HOXB9, EFNA3, NECTIN3, ARHGEF9, CTBP1, STX1A, ALDH3A2, HR, TSPAN33, MTARC1, PGBD2, HSD17B2, BMI1, DCK, MARVELD2, ATOSA, SLC24A1, GTF3C6, NUDT19, PLA2G4B, MEX3D, SPRED1, SPIRE2, FZD1, TBC1D16, ARHGAP32, ERBB3, LRBA, RMND5A, IRAK4, ARHGEF16, CDC42EP4, DOT1L, LMBR1L, PXYLP1, FBXL15, VRK2, SYNGR3, SH3D19, EIF4EBP2, KIFAP3, EEIG2, MDM2, ATP2C2, AKR1C2, DENND4C, RCBTB1, MGAT4A, LIMD1, SMAD6, ZSCAN32, SDHAF3, ZNF100, BICDL2, PPM1H, PCSK9, HOXA10, LSM11, TMC5, ANKHD1-EIF4EBP3, KCNQ1, DOP1A, PDE7A, AFMID, TRIM4, LPIN1, SNTB1, CYP2S1, TNRC18, PARP16, TSPO, MC1R, SULT1A4, CCDC126, ZCWPW1, MFSD6, AP4B1, TMEM107, DHRSX, EPHX2, TMEM86B, E2F2, PTPRE, LRRC28, MEGF9, CBLC, EPHB2, PIGF, CBFB, ZNF507, PPP2R1B, LPP, SLX1A, LRCH1, LGALS9, FAM114A1, LPGAT1, PEX11B, GLYCTK, UGDH, JAG1, ACSL1, FRAT2, PGGT1B, ABHD2, GATM, DCUN1D3, MXD1, MAP3K1, CDCA7, SFXN2, NPL, GMCL1, SLC11A2, PHLDA3, USP46, ARHGAP12, PANK1, PTPN3, MANSC1, NAPEPLD, MINPP1, CTAGE6, BRWD3, APAF1, FZD5, RUNX2, PTAFR, FCHO2, CREBBP, TTI2, PIK3IP1, ZNF30, SCD, HES6, IL2RG, HSPA4L, ZNF200, TMEM45B, BDP1, GEMIN8, RELL1, MAP2K6, GXYLT1, NT5DC3, ARRDC4, LZTS2, SLFN5, ZNF503, ZNF790, BTG2, TANK, STIM2, ATXN7L2, AKAP9, PGAM2, TTYH3, ITPR2, ANO1, SETDB2, PRR14, NHERF1, SMARCA2, BTC, CCN2, LRP6, LIMS3, SORL1, MTAP, ATP1B1, PITX1, DMPK, BCL2L11, LMO7, MAP3K5, ZNF138, FOXN3, LNX2, NFATC3, SUSD4, ZFP14, ZNF346, ETAA1, SUFU, KLF3, AGA, FUT4, AKIRIN2, GCC2, TNRC6B, TK2, RALGAPA2, SESN2, ARMC5, CA11, SGCB, CREB3L1, DOK4, MGMT, ACBD5, GRK5, PI4K2B, CDK18, ATP23, DNAL4, CRADD, AGFG2, ARL3, ZNF184, IQCE, PTAR1, VAMP1, ZBED6, PIK3R1, ZFP1, DGAT2, JMJD7, POM121C, MIPEP, ZMAT3, TSPAN15, TMEM140, TNFRSF25, FLYWCH1, SQOR, B3GNT2, CCDC28B, DCLRE1A, CEMIP, MAPDA, MXD4, TMEM164, CASKIN2, NPHP4, NOTCH1, HSD3B7, AKR1C1, FBLIM1, ABRAXAS1, MSX2, SHQ1, PHTF2, SLC71A1, INPP1, MON1A, NUDT12, USP43, CDKN2C, GSR, GIGYF1, RASSF2, DBF4, SPTLC3, CBX7, TRRAP, P2RY11, FAM114A2, CYP4F3, HOXA11, ATP7B, ATG16L1, BCL7A, ZNF235, SLC67A2, ADGRG1, KMT2E, ZKSCAN1, GSAP, MAP3K6, PPIP5K1, TBC1D12, GALC, ODF2L, LRRCC1, LFNG, PIGG, PSD4, TREX1, IMPA1, UBN2, ARL5A, EGLN3, VPS13A, SENP7, B3GNT5, KCTD15, PDCD4, RFK, TRAF5, RAB33B, SOX9, EFHC1, PIWIL4, LPAR5, UVSSA, SLC60A2, KREMEN1, ARHGAP26, SLC35D1, LRRC37B, KREMEN2, PLPP1, ETV6, ADAP1, CTDP1, IL1R2, HLA-DRB1, CILK1, GTPBP10, RREB1, ASRGL1, PRKCA, NAA38, NFIX, USP18, CCDC68, SPRY4, TCF7, ARID1A, FOXP1, ENGASE, FGFR4, MATCAP2, AKAP7, STK38L, CDK3, FAT1, EPB41L4B, CYP4V2, PEX1, MPND, FCSK, TBC1D2B, IRS1, GLCE, TTL, USP54, RETSAT, LTBP1, RRM2B, TMC7, MYORG, REV3L, AP1S1, E2F7, KLF13, PER3, GPR180, MYO10, PTGER4, SLC35D2, KDM5A, PPP1R12B, COX18, ZNF263, BPGM, GATA4, CYP27B1, ENTPD7, PPP2R5A, LRRC8B, HEATR5B, ZNF277, RTN4IP1, FAM156B, PAQR4, YJEFN3, TMEM135, SESN1, HAGHL, GFPT1, RBM47, FRYL, SLC35A3, NUDT4, FAAH, PLPP2, ARL5B, PDZD8, HDAC4, BBIP1, PIK3AP1, MUTYH, CNNM3, EXOC6, POC1B, PHF7, GSDMB, SLC67A1, RGS12, TSPAN12, PELI1, RHOV, NECTIN1, SIRT6, CTXN1, TC2N, TRIP6, CTBS, EMP2, EXPH5, FERMT1, TRAF3IP2, SLC66A2, ZNF107, MMP28, SYTL2, CYB5A, SULT1A1, VPS53, GPR157, SREK1IP1, ZBTB45, BAMBI, ZFYVE19, GNAZ, RARS2, SPRED2, DIPK1A, HPS1, BORCS5, POR, PRR12, PWWP2B, FN3K, ZNF397, EPHB4, SLC35B4, IL17RB, ANKEF1, IGFBP2, CLDN12, FAM133B, DYRK4, SLC12A9, JPH1, SLC43A2, TSC22D4, ETFDH, FAM53B, ZFP36L2, ZNF808, SH3BP5, ERCC5, PER2, SLC22A23, GCAT, ARL6, MEIS2, SETMAR, BAZ2B, MREG, ZNF225, ADNP2, SPPL2B, FAM8A1, CEACAM1, ARHGEF10L, S100A14, AMPD2, WDR19, CENPV, TSLIG3C, MAST3, IRF2BPL, STXBP6, CTSS, MBP, ZNF883, COBL, ORC1, SLC35A1, N4BP2, IL23A, CPT1B, FOXO4, TCF7L2, ABHD6, ZNF8, ARHGAP18, RBFA, RAB40C, SMYD4, PAN2, LGR4, KDM6B, MFSD11, NBL1, KIF13B, FAM117B, DUSP6, ZNF329, SNAI1, AGL, POLH, CCDC88A, TRIOBP, DOK1, LYRM1, ZNF32, RINT1, MID1IP1, SPOPL, VSIG10, KIF21A, HSD17B11, FGFRL1, CLN3, EHHADH, ELMOD3, PLS1, NHLRC2, GPD2, CRIP1, ELMO3, ARL15, RASEF, NPAS2, NME3, CHDH, DUSP18, SNTB2, TNFRSF10D, RAB20, RMDN2, RAB11FIP4, EPS8L1, POM121, ZNF485, BATF, IFT88, RNASE4, TDRD3, ZNF84, KHK, SYCE2, BDH2, HPSE, ZNF174, ABHD13, FYRD1, MYL5, NAA60, ERV3-1, BIN3, MORC4, ALMS1, SPHK1, PITPNC1, CYP4F12, PVRIG, NACC2, TMEM98, HEMK2, LCLAT1, SUOX, PPP2R5B, CPT1A, PRKX, SLC4A2, SCAF11, BCL10, CTAGE15, RERE, NPEPL1, FLVCR1, ARL4C, RFXAP, GALNT4, ZNF345, CXCL5, NBPF9, IMPA2, FOCAD, KANK1, SLC7A11, FAM135A, FOXQ1, TLN2, RPGR, PSMB10, CES2, LARGE2, STEAP1, ZNF91, TNFRSF10A, CTU2, HSPA2, OXR1, ZCCHC2, HSD11B2, DGKH, LRRC45, TSNARE1, SLC35C1, AHR, RAP2A, STN1, SLC43A3, SCLY, PHGR1, RCHY1, CHPT1, GTF2A1, CHD9, SYNE2, HIPK1, CTAGE4, HPDL, CLN8, LPCAT3, GCNT1, LPCAT4, HACE1, NBEAL2, DCP1B, CAMKK1, ARHGEF40, MCPH1, CBR4, BBC3, ADCY6, CXCL2, MARCHF9, NGEF, GATAD1, TNNT1, UBXN2B, LIMK2, FIG4, CYTH1, CRYL1, PHF21A, PASK, TMX4, STEAP1B, ABCA2, ARHGAP33, RGPD5, FOXP4, ANO9, SSX2IP, TNNI3, MBOAT1, TACC2, SLC25A40, CYP1A1, ZNF280D, PIK3C2B, DDB2, PPP3CC, SCMH1, GMDS, MED18, UFL1, MMS22L, PCGF3, SLC12A2, RSBN1, AHCYL2, MTMR10, KRT15, IFT38, DFFB, ACTR3B, TMEM53, EME2, STAMBPL1, ZNF92, NEIL2, INPP5F, NIPAL2, MATCAP1, AKR7L, FABP5, CLCN5, ZFP36, BCL9, SEL1L3, ABCB6, METTL21A, TEP1, MGAT5, ZNRF1, TMC6, BCOR, KLHL23, GJB2, CNDP2, MGST2, PSTK, ENTPD1, ARL8A, MBD6, BIVM, DSC2, ST3GAL2, AGMAT, GMIP, KIAA0040, HIPK2, TMEM184A, HMBOX1, RAB27B, ZNRF3, PSMB9, RAP1GAP, MOCOS, PTER, UBR7, UIMC1, TBL1X, TJP3, CSAG1, LNPEP, RAPGEF5, SIX5, CNNM4, MDK, FBXW10B, KMT2C, H6PD, FXYD3, HSBP1L1, PPFIBP2, SOX4, WDR90, DYRK2, PCBD1, FKBP11, ZNF398, RNF19B, TRIM13, HSPB1, ACAP3, VGLL4, MFSD2A, PTP4A1, PON2, SLX1B, ABLIM1, SLC9A1, TFDP2, AMER1, PBX3, SPINK4, ZHX2, DNAJC15, KIF16B, TRIM36, BICDL1, TMEM128, TENT5A, WNT5B, PEX2, PAXIP1, INSR, CBX4, TNFSF13, GSTO2, DOCK6, PDK3, CORO2A, LRIG3, BIVM-ERCC5, VDR, SLC44A3, RHBDD2, SLC37A1, NICN1, TYRO3, DTX2, ATN1, ACOT11, BACE2, MACC1, WDR76, FRMD5, TMED8, CLIP2, TYW1, DRAM1, SYTL1, TLE3, AKR1C3, AP4M1, BLOC1S6, CCDC88C, TNFRSF14, MICAL1, ALDH4A1, CXorf38, LRP5, FOS, DDAH1, SMAGP, SREBF1, MARCHF8, ZRANB1, ADSS1, SLC26A6, LGALSL, PIK3R3, RAB27A, ADD3, HIVEP3, LONRF3, CEP120, OSBPL7, ZNF219, CENPU, XKR8, KDM4C, ERMP1, CDKN1A, FANCA, ZNF253, TM7SF3, PLA2G4A, TYW1B, DPY19L1, CXCL1, CBX2, HOXC9, PRAG1, SPATA13, HECA, ZBTB7B, FAM171A1, CCNO, RNF157, ZNF443, RAB3D, ENDOV, REL, ABCC3, DENND11, CMTM8, MAPRE2, POMZP3, CNPY4, CEP41, BCL3, MARCKSL1, ETNK1, GSE1, YBX2, WDR37, SASS6, NUP62CL, PHGDH, RABGAP1L, ADAT2, GOLT1A, PPM1D, MTHFR, FA2H, SH3BGRL2, CAPN8, SH3BP1, GANC, FDXR, YBEY, TBC1D8, PIGB, CTAGE9, CYLD, SAT1, NTPCR, PINX1, ZNF195, DPY19L3, LTBP4, TGDS, CROT, PAK1, IL15, TRMT10A, PRKCE, ATF5, IGSF9, SLC16A13, AMACR, GAD1, LMCD1, NCOA2, MAP3K8, FBXL4, MAPK6, PIP4K2A, SLC27A5, TNKS, TCF12, CNOT6L, RNF170, BLOC1S2, FILIP1L, PSMD9, MANEA, ADAT3, TANC1, PLLP, MPP7, POFUT3, MAPKBP1, CERS6, STK11IP, ZNF789, EFNB1, FHDC1, DPYSL2, CHD7, PTEN, ESAM, ZNF230, EPB41
